Paper: PMC9161324
Gene lists read by software from the paper's tables and supplementary files (Rummagene). Names were converted to human gene symbols, whatever the organism studied; row order is not kept.

Column: CJP2-8-340-s001.xlsx-Table_S6-Unnamed_1
Caption: Omnibus (GEO) database (https://www.ncbi.nlm.nih.gov/geo/). We used four datasets as shown in supplementary material, Table **S1**  Table S1. Datasets of gene expression obtained from GEO Table S2. CD24 expression in the GSE117556 dataset Table S3. Clinicopathological features of the GSE117556 dataset Table S4. Top enriched hallmarks in CD24‐high cases by GSEA Table S5. Top enriched hallmarks in CD24‐low cases by GSEA Table S6. Immune cell‐specific genes  Click here for additional data file
Genes (65): ABCB4 ANP32B ASF1A ATF2 BACH2 BATF BCL11A BCL11B BLK BLNK BORA CCR9 CD19 CD2 CD28 CD3D CD3E CD3G CD6 CD72 CD96 COCH CR2 DDX50 DTNB FAM111A FCRL2 FRYL GIMAP5 GLDC GNG7 GOLGA8A HLA-DOB HLA-DQA1 ICOS IGL ITM2A LCK LRBA MEF2C MICAL3 MS4A1 NAP1L4 NCALD NUP107 OSBPL10 PHF10 PNOC PPP2R5C PRKCQ QRSL1 RPA1 SCN3A SEC24C SH2D1A SKAP1 SLC15A2 SLC25A12 SPIB SRSF10 TCL1A TNFRSF17 TRA TRAT1 UBE2L3

Column: CJP2-8-340-s001.xlsx-Table_S6-Unnamed_4
Genes (47): AKT3 AQP3 ATF7IP ATM CASP8 CCR2 CDC14A CEP68 CREBZF CYLD DDX17 DOCK9 EWSR1 EZR FLI1 FOXP1 FYB1 GDPD5 HNRNPH1 IFT38 INPP4B KLF12 KMT2A LTK MAP3K1 MEFV NEFL NFATC3 NFATC4 PCM1 PCNX1 PHC3 POLR2J2 PSPC1 REPS1 RPP38 SLC7A6 SNRPN ST3GAL1 STX16 TBC1D5 TBCD TIMM8A TRA TRAF3IP3 TXK USP9Y

Column: CJP2-8-340-s001.xlsx-Table_S6-Unnamed_7
Genes (56): ADCY1 AHI1 ANK1 APBB2 APOD ATP9A BIRC5 BST2 BTG3 CCL4 CD160 CD38 CD70 CDC25C CDC7 CENPF CSF2 CTLA4 CXCR6 DGKI DHFR DOK5 DPP4 DUSP5 EGFL6 EVI5 FEZ1 GATA3 GGT1 GSTA4 HBEGF HELLS IFNG IL12RB2 IL22 IL26 LAIR2 LIMA1 LRP8 LRRN3 LTA MB MICAL2 NEIL3 PHEX PMCH PTGIS SGCB SLC39A14 SMAD2 SNRPD1 SYNGR3 TARP TRD WDHD1 ZBTB32

Column: CJP2-8-340-s001.xlsx-Table_S6-Unnamed_10
Genes (72): ABT1 APBA2 ARHGAP8 B3GAT1 CAMLG CD8A CD8B CDK5R1 CDKN2AIP CHGB CHI3L2 CXCL13 CXCR5 DNAJB1 ELAPOR1 FLT3LG FOXP3 GADD45A GZMM H4C12 HAUS3 HEY1 ICA1 IL17A IL17RA KAT6A KCNK5 KLF9 LDLRAD4 LEPROTL1 LIME1 MAF MAGEH1 MRTFB MYO6 MYO7A PASK PDCD1 PF4 POMT1 PPP1R2 PRF1 PRR5 PTPN13 PVALB RBM3 RORC SF1 SH3TC1 SIRPG SLC16A7 SLC7A10 SMAD1 SRSF7 ST8SIA1 STK39 TBCC THADA THUMPD1 TLE5 TMC6 TMEM259 TOX TSC22D3 TSHR VAMP2 ZEB1 ZFP36L2 ZNF22 ZNF609 ZNF764 ZNF91

Column: CJP2-8-340-s001.xlsx-Table_S6-Unnamed_13
Genes (66): ADARB1 ALDH1B1 APBA2 APOL3 ATL2 BCL2 CDC5L CTSW DUSP2 DUSP4 FGF18 FOXJ1 FUT5 FZR1 GNLY GTF3C1 GZMA GZMB GZMH IGFBP5 IL21R KIR2DL3 KIR2DS1 KIR2DS2 KIR2DS5 KIR3DL1 KIR3DL2 KIR3DL3 KIR3DS1 KLRB1 KLRD1 KLRF1 KLRK1 LDB3 MADD MAPRE3 MCM3AP MPPED1 MRC2 MUC3B NCR1 NKG7 PDLIM4 PLA2G6 PMEPA1 PPP4R3A PRX PSMD4 RORA RRAD RUNX3 S1PR5 SIGIRR SLC30A5 SPN SPON2 TBXA2R TCTN2 TINAGL1 TRAPPC9 XCL1 XCL2 ZBTB16 ZNF205 ZNF528 ZNF747

Column: CJP2-8-340-s001.xlsx-Table_S6-Unnamed_16
Genes (73): ABCG2 ABHD2 ACACB ADGRE1 BLVRB CARD9 CAT CCL1 CCL13 CCL17 CCL22 CCR3 CD101 CD1A CD1B CD1C CD1E CD209 CH25H CLC CLEC10A CSF1R CTNS CYSLTR2 DCSTAMP EBI3 EPN2 F13A1 FABP4 FZD2 GALC GSTT1 GUCA1A H1-2 HES1 HRH4 HS3ST2 HSD11B1 IDO1 IL3RA IL5RA KBTBD11 KCNH2 LAMP3 LMAN2L MMP12 MS4A6A MYO15B NPR1 NUDT9 OAS3 PPARG PPFIBP2 PREP PTGDR2 RAP1GAP RCOR3 RNASE2 RRP12 SIAH1 SLC26A6 SLC7A8 SMPD3 SYNJ1 SYT17 TACSTD2 TGIF1 THBS1 THBS4 TIPARP TKTL1 TRMO VASH1

Column: CJP2-8-340-s001.xlsx-Table_S6-Unnamed_19
Genes (61): ABCC4 ADCYAP1 ANOS1 APOE ATG7 BCAT1 CALB2 CCL7 CD163 CD68 CD84 CEACAM8 CHI3L1 CHIT1 CLEC5A CMA1 COL8A2 COLEC12 CPA3 CTSG CTSK CXCL5 CYBB DNASE2B ELANE EMP1 FDX1 FN1 GATA2 GM2A GPC4 HDC HPGD KIT MAOB MARCO ME1 MLPH MPO MS4A2 MS4A4A MSR1 NR0B1 PCOLCE2 PPM1H PRG2 PTGDS PTGS1 RAI14 SCARB2 SCG2 SCG5 SGMS1 SIGLEC6 SLC18A2 SLC24A3 SULT1C2 TAL1 TPSAB1 TPSB2 VWA5A

Column: CJP2-8-340-s001.xlsx-Table_S6-Unnamed_22
Genes (27): ALPL BST1 CD93 CEACAM3 CREB5 CRISPLD2 CSF3R CXCR2 CYP4F3 DYSF FCAR FCGR3B FPR1 FPR2 G0S2 HPSE KCNJ15 LILRB2 MGAM MME PDE4B S100A12 SIGLEC5 SLC22A4 SLC25A37 TECPR2 TNFRSF10C
